Paper: PMC8580886
Source: Rummagene, which extracts columns of genes from supplementary tables. Genes are given as human symbols even where the study used another organism, and not in the table's order.

Column: mmc2.xls-C_KOvsWT_Covariate_all_genes-Name
Caption: in metabolic pathways were downregulated in iPSC−/− GT cells compared with iPSC+/+ GT cells (**Table S4**)  Table S4. List of down- and upregulated genes and pathways supporting Figure 4(A) Downregulated REACTOME pathways in iPSC−/− versus iPSC+/+ gut tube (GT) cells.(B) Upregulated REACTOME pathways in iPSC−/− versus iPSC+/+ pancreatic progenitor 1 (PP1) cells.(C) Up- and downregulated genes from stage-corrected covariate analysis in iPSC−/− versus iPSC+/+ of GT, PP1, and hepatoblast cells.(D) Up- and downregulated MSigDB_HALLMARK pathways from covariate analysis.(E) MSigDB_HALLMARK pathways with differentially accessible genes
Genes (1224): A4GNT, ABCA12, ABCA4, ABCC3, ABCC6, ABCG1, ABCG2, ABI3, ABI3BP, ABRACL, ACADSB, ACAN, ACE2, ACKR3, ACOXL, ACP3, ACRBP, ACTG2, ACY3, ADAM28, ADAM9, ADAMTS2, ADAMTSL1, ADCY1, ADCY5, ADCY8, ADGRA2, ADGRB1, ADGRG2, ADGRG6, ADGRL3, AFAP1L2, AFF3, AGR2, AHNAK2, AHR, AJAP1, AKAP3, AKR1D1, AKT3, ALAS2, ALCAM, ALDH1A1, ALDOB, ALG1L2, ALPL, AMER3, AMH, AMIGO2, AMN, ANGPT1, ANGPTL3, ANKRD24, ANKRD33B, ANKRD7, ANO1, ANXA8L1, AP1S3, AP3B2, APBA2, APCDD1, APELA, APOBEC3B, APOD, APOLD1, APOM, AQP3, ARFGEF3, ARHGDIB, ARHGEF15, ARHGEF19, ARHGEF28, ARHGEF38, ARID3C, ARL4D, ARMH4, ARSG, ASPG, ASPH, ATP10B, ATP11B, ATP13A4, ATP13A5, ATP6V1G3, ATP7B, AXIN2, AZU1, B3GNT4, B4GALT6, BAIAP3, BATF3, BBOX1, BBX, BCAS3, BCAT1, BCHE, BCL11A, BEND6, BEND7, BEST3, BEX5, BFSP1, BHLHE41, BICC1, BLACAT1, BLVRA, BMERB1, BNC1, BPNT2, BSN, BTN3A1, C12orf75, C13orf42, C14orf132, C1QL3, C1QL4, C1orf21, C2, C2CD4C, C4BPB, C5, C7, C8orf34, CA11, CA2, CA8, CABS1, CACHD1, CACNA1C, CACNA2D1, CACNG6, CACNG8, CADM1, CADM2, CADPS, CADPS2, CALB1, CALB2, CAPN14, CARMIL3, CAST, CAT, CAV1, CBLN1, CBLN3, CCBE1, CCDC110, CCDC144A, CCDC152, CCDC175, CCDC198, CCDC3, CCDC68, CCER2, CCK, CCKBR, CCN1, CCNA1, CD109, CD274, CD300A, CD3E, CD79A, CD82, CD83, CDC42EP3, CDH12, CDH17, CDH2, CDH26, CDH8, CDHR3, CDK18, CDK6, CDKL1, CDKL5, CDR2, CDX2, CEACAM1, CELF3, CELF5, CEP15, CER1, CERKL, CES1, CES3, CFAP65, CFC1, CFC1B, CFI, CFTR, CHI3L1, CHRDL2, CHST13, CHST7, CHSY3, CIDEA, CILP2, CITED4, CLDN11, CLDN18, CLDN2, CLMN, CMTM7, CNDP1, CNGA4, CNN1, CNNM1, CNR1, CNTFR, CNTN3, COCH, COL11A1, COL12A1, COL14A1, COL2A1, COL5A1, COL6A3, COL6A6, COL8A1, COMT, COQ8A, CORIN, CPNE5, CPNE7, CPS1, CPXM2, CREB3L2, CREB3L3, CRIM1, CRIP3, CRISPLD1, CRLF1, CRTAC1, CRYGN, CSF1, CSF1R, CSF3R, CSGALNACT1, CST4, CST5, CTH, CTNND2, CTSL, CTXND1, CXCL17, CYP1A1, CYP1B1, CYP2A13, CYP2B6, CYP2S1, CYTH1, DAB1, DAB2, DACT1, DAW1, DBP, DCDC1, DCDC2, DCX, DDC, DDIT4, DDX25, DGAT1, DGKA, DIO2, DIPK2A, DISP3, DKK1, DLEC1, DLGAP1, DLGAP3, DLK1, DLX3, DMBX1, DMTN, DNAH11, DNAH12, DNAH2, DNAI3, DNAJC6, DNMT3L, DOCK11, DOCK2, DOK6, DPEP1, DPEP3, DPP4, DPP6, DPPA3, DPY19L2, DPYD, DPYSL4, DSCAM, DSE, DTX1, DUSP4, DYSF, DZIP1L, ECM2, EDN1, EDN3, EEA1, EEF1A2, EFCAB12, EFHD1, EFNA1, EFNB1, EFNB2, EGR1, EHF, ELAPOR1, ELAVL2, ELAVL4, ELMO1, ELOVL5, EML5, ENHO, ENOX1, ENPEP, ENPP1, ENTPD3, EOMES, EPHA10, EPHA6, EPHA8, EPHB1, EPHB3, EPSTI1, ERLN, ERVMER34-1, ERVV-1, ERVV-2, ESPN, ESYT3, EVX1, EYA1, EYA2, F2RL1, FABP7, FADS6, FAM110C, FAM110D, FAM162B, FAM167A, FAM184A, FAM20A, FAM222A, FAM234B, FAM24B, FAM78B, FAXDC2, FBN1, FBN2, FBP1, FBP2, FGB, FGD3, FGF19, FGF8, FGFR4, FGG, FHL1, FIBCD1, FILIP1, FKBP4, FLVCR2, FMN2, FMNL3, FMO2, FMOD, FNDC3B, FNDC5, FOSL2, FOXC1, FOXD2, FOXE3, FOXI2, FOXI3, FRK, FRMPD1, FRMPD3, FRY, FTCD, FUT2, FXYD5, FZD5, G0S2, GABRB2, GAD1, GADD45B, GADL1, GALNT13, GALNT14, GALNT18, GALNT4, GALNT5, GATM, GBA3, GCA, GCLM, GCNT3, GCNT4, GDF9, GFRA2, GGT1, GJA1, GJA10, GJB3, GJB4, GJB5, GJD4, GLCE, GLIPR1, GLIS1, GLRB, GLTPD2, GLUD2, GNG11, GNG4, GOLGA7B, GP2, GP5, GPAM, GPBAR1, GPD1L, GPR35, GPR55, GPRC5A, GPX2, GRAMD1B, GREM1, GRHL1, GRIA3, GRIK3, GRIN2B, GRM2, GRM4, GSAP, GUCA1A, GUCY1A2, HAL, HAVCR1, HBEGF, HCN4, HEBP1, HERC3, HESX1, HEY1, HHIP, HHLA2, HIVEP2, HK3, HLA-B, HLA-C, HLA-DPA1, HLA-DPB1, HMCN1, HMCN2, HMGCS1, HMOX1, HNF4G, HOATZ, HOGA1, HOXA2, HOXC4, HP, HPGD, HPR, HRH2, HRH3, HS3ST3B1, HS3ST4, HS3ST5, HS6ST2, HS6ST3, HSPA12A, HSPA4L, HSPBAP1, HTR1D, HTR7, IDS, IFNE, IGDCC3, IGF1, IGF2, IGFBP7, IGFL2, IGFL3, IGFN1, IGSF11, IGSF21, IGSF9, IL17RD, IL18, IL1A, IL22RA1, IL2RB, IL6, IL6R, IL7R, INA, INHBB, INKA2, INPP1, IP6K3, IQSEC3, IRS1, IRX1, IRX3, ISL1, ISM2, ITGA7, ITGAV, ITGB8, ITIH5, ITLN2, ITPRID1, JADE1, JADE2, JAG1, JAM3, JAML, JAZF1, JCAD, JDP2, KCNC4, KCNE1, KCNE5, KCNH3, KCNH5, KCNH7, KCNIP4, KCNJ11, KCNJ15, KCNK1, KCNK10, KCNK12, KCNK13, KCNN2, KCP, KCTD12, KCTD19, KIAA0825, KIAA1755, KIF21B, KLF4, KLF5, KLHL13, KLHL29, KLKB1, KRT4, KRT79, L3MBTL4, LAG3, LAMA3, LAMB1, LAMB3, LAMB4, LAMC1, LAMC2, LAMP5, LAPTM4B, LARGE1, LAYN, LBH, LCTL, LDLR, LEFTY1, LEFTY2, LGALS9, LGR6, LHFPL3, LHX1, LIFR, LINGO2, LIPG, LIPH, LMNTD1, LMO3, LMO4, LMTK1, LNPK, LOX, LPAR3, LPAR4, LPL, LRAT, LRIG1, LRIG3, LRP2, LRP2BP, LRP8, LRRC3, LRRC37A3, LRRC4B, LRRC56, LRRC9, LRRTM1, LTBP2, LUZP2, LYL1, LYPD6, LYPD6B, MACC1, MACROD2, MAGEL2, MAGI2, MAN1C1, MANEAL, MAP7D2, MARCKS, MAST4, MATK, MATN2, MATN3, MCF2L2, MCM6, MCOLN3, MCTP2, MCUB, MECOM, MEGF10, MEGF9, MEIS1, MELTF, MFNG, MGARP, MIA2, MICAL2, MLXIPL, MMP1, MMP10, MMP17, MMP19, MNX1, MOK, MPP2, MRAS, MRC1, MSLN, MSMB, MSN, MSR1, MSRB3, MSX2, MT1G, MTCL1, MTHFS, MTMR11, MTUS1, MUC1, MUC16, MUC4, MUC6, MYBPC3, MYCT1, MYL3, MYL4, MYL7, MYO18B, MYO3B, MYOF, MYT1, NAAA, NAALADL2, NACA2, NAT2, NCALD, NCCRP1, NCF2, NCKAP5, NDNF, NDST3, NEB, NEBL, NECAB2, NEDD9, NELL1, NETO1, NFAM1, NFASC, NFATC1, NFE2, NFIB, NFIX, NIBAN1, NIN, NKD1, NKX2-1, NKX2-5, NKX2-6, NKX2-8, NKX3-1, NKX3-2, NKX6-1, NKX6-2, NLGN3, NLGN4X, NLRP7, NMU, NOL4, NOTUM, NOX4, NPAS1, NPNT, NPPB, NPW, NPY4R, NQO1, NR0B2, NR1H4, NR2F2, NR5A2, NRG1, NRP1, NRP2, NRROS, NRXN3, NT5DC1, NT5E, NTN1, NTNG1, NTRK2, NUAK1, NWD2, NXPH1, NXPH3, NYNRIN, OGFRL1, OLFML2A, OLFML3, ONECUT3, OR51Q1, OSBPL10, OTOF, OTOGL, OTUB2, OTX1, OVGP1, OXGR1, OXTR, P2RX2, P2RX6, P2RY1, P2RY2, P3H2, P4HTM, PABPC4L, PAG1, PALM2AKAP2, PAPPA, PAPSS2, PAQR5, PAQR9, PARM1, PARP14, PARVB, PAX6, PAX7, PAX9, PCDH1, PCDH10, PCDH15, PCDH20, PCDH8, PCDHA6, PCDHA7, PCDHA8, PCDHB15, PCDHB3, PCDHB8, PCDHGA3, PCDHGA7, PCDHGA8, PCDHGA9, PCDHGB3, PCDHGB5, PCOLCE2, PCSK2, PDE1B, PDE3A, PDE4B, PDE5A, PDE8B, PDX1, PDYN, PEG10, PER3, PFKP, PGC, PHF24, PHLDB2, PHYHIPL, PIK3C2G, PIK3R5, PIP4K2A, PIPOX, PITX2, PIWIL2, PIWIL3, PKD1L1, PLA2G3, PLA2G4A, PLAAT3, PLAC9, PLCXD3, PLD1, PLD5, PLEKHB1, PLEKHG1, PLIN4, PLK5, PLLP, PLP1, PLPP4, PLS1, PLXNC1, PMAIP1, PMEL, POF1B, POGK, POMC, POPDC3, POTEE, POTEF, POTEI, POTEJ, POU2AF1, POU2F2, PPARGC1A, PPEF1, PPIC, PPM1L, PPP1R14A, PPP1R1A, PPP1R3D, PPP1R3G, PRDM16, PRICKLE1, PRKCH, PRKG2, PROCR, PROKR1, PROM1, PRR15, PRR29, PRRG1, PRSS23, PSAT1, PSG1, PSG4, PSG5, PSG8, PSORS1C1, PTAFR, PTF1A, PTGDR, PTGIS, PTGS1, PTGS2, PTH2R, PTPN7, PTPRE, PTPRG, PTPRH, PTPRN2, PTPRT, PVR, PXDC1, PYGO1, PYY, RAB27B, RAB3C, RADIL, RADX, RAMP1, RAP1GAP2, RAPGEF5, RARRES2, RASEF, RASSF10, RBBP8NL, RBKS, RBMS3, RBP2, RBP3, RDH5, RELN, REPS1, REPS2, RETREG1, REV3L, RFX6, RGL1, RGMA, RGS1, RGS6, RGS7, RGS9, RIGI, RIN2, RIPPLY1, RIPPLY3, RNASE1, RNASET2, RND3, RNF128, RNF152, RNF183, ROBO1, RPS6KL1, RSPO3, RSPO4, RTL9, RTN4RL1, RTP1, RUNX1T1, RUNX2, S100A11, S100A4, S100A6, S100P, S100Z, S1PR3, SALL1, SAMD11, SAMD15, SAMD3, SAMD5, SAMHD1, SARDH, SASH1, SBK2, SBSPON, SCG3, SCIN, SCN1B, SCN2A, SCN3B, SCN4B, SCN9A, SCNN1G, SCUBE2, SCUBE3, SDR42E1, SEC14L4, SEC16B, SEMA3A, SEMA3E, SEMA6B, SEMA6C, SEMA6D, SERPINA3, SERPINB9, SERPINI1, SETBP1, SEZ6L, SFMBT1, SFRP5, SGCA, SH2B3, SH3GL2, SH3GL3, SH3RF2, SHC4, SHFL, SHISA2, SHISA3, SHISA6, SHISA9, SHISAL2A, SIRPA, SIX4, SLA2, SLC12A2, SLC13A4, SLC15A1, SLC16A10, SLC16A6, SLC16A7, SLC17A5, SLC1A1, SLC1A3, SLC23A3, SLC24A2, SLC25A12, SLC26A3, SLC27A6, SLC2A1, SLC2A14, SLC30A10, SLC38A3, SLC38A5, SLC39A10, SLC39A14, SLC3A1, SLC46A3, SLC49A4, SLC4A11, SLC51A, SLC52A3, SLC5A9, SLC6A12, SLC6A2, SLC7A1, SLC7A11, SLC8A1, SLC9A3, SLCO3A1, SLITRK2, SLITRK3, SLN, SMARCA2, SMPDL3A, SNAI3, SNTB1, SOCS2, SOD3, SORCS1, SORCS2, SORD, SOWAHD, SOX2, SOX3, SOX9, SPACDR, SPART, SPHK1, SPINK1, SPMAP2, SPNS2, SPOCK2, SPOCK3, SPON2, SPTBN4, SQLE, SST, SSTR1, SSTR2, SSX5, ST6GALNAC1, ST6GALNAC5, ST8SIA1, ST8SIA4, STAC, STAG3, STAMBPL1, STAT1, STAT4, STC2, STOM, STON2, STXBP5L, STXBP6, SULT1B1, SUSD4, SV2B, SYCP2, SYN3, SYNDIG1L, SYNE3, SYNPO, SYT3, SYT6, SYT8, SYTL2, SYTL4, TACC1, TACR1, TAOK3, TAPBP, TBX10, TBX2, TBXAS1, TCAF2, TCAP, TCEAL7, TCIM, TENM2, TES, TESC, TEX22, TFCP2L1, TFEC, TFR2, TGFB1I1, TGFBI, THSD7A, TIMD4, TINAG, TLCD3B, TLE1, TLL1, TM4SF1, TM4SF18, TMCC3, TMEFF2, TMEM117, TMEM130, TMEM132C, TMEM132E, TMEM144, TMEM150C, TMEM158, TMEM169, TMEM179, TMEM185A, TMEM207, TMEM221, TMEM255A, TMEM272, TMEM54, TMEM59L, TMEM63C, TMEM72, TMEM82, TMPRSS11B, TMPRSS11E, TMPRSS13, TMPRSS2, TMPRSS9, TMT1B, TNFRSF11A, TNFRSF12A, TNFRSF8, TNIP3, TNMD, TNNI3, TP73, TPPP3, TRAF5, TRDN, TRERF1, TRIB2, TRIM46, TRIM58, TRNP1, TRPC3, TRPC6, TRPM2, TRPM6, TRPV1, TRPV3, TSC22D3, TSPAN10, TSPAN15, TSPAN33, TSPAN5, TTBK1, TTN, TTR, TTYH1, TUT4, TVP23C, UACA, UBASH3B, UBE2T, UBXN10, UCHL1, UCP1, UGT2B10, UGT3A1, UMODL1, UNC5A, UNC5B, UPK1B, USH1G, USP18, USP49, UST, VAMP1, VCAN, VEGFA, VEGFC, VENTX, VIPR2, VPS37D, VRTN, VSIG1, VSNL1, VWC2, VWF, WASHC3, WDR6, WDR86, WDR97, WFIKKN1, WNT5A, WNT5B, XK, XKR7, XYLB, YPEL3, ZAP70, ZC3H12D, ZCCHC24, ZDHHC15, ZHX1, ZIC3, ZIC5, ZNF100, ZNF208, ZNF254, ZNF257, ZNF300, ZNF385B, ZNF385D, ZNF429, ZNF430, ZNF439, ZNF454, ZNF501, ZNF521, ZNF528, ZNF560, ZNF578, ZNF585B, ZNF630, ZNF69, ZNF704, ZNF804B, ZNF860, ZSCAN10
